Paper: PMC4655324
Source: Rummagene, which extracts columns of genes from supplementary tables. Genes are given as human symbols even where the study used another organism, and not in the table's order.

Column: srep17014.nxml--Entrez_ID_Name
Genes (23): CAPN1 TPI1 ADAMTS5 TNNI2 LYN MB LDHB PGAM1 DUSP3 CAMK2B THBS4 FABP3 SFN CYCS CAMK2A EDA2R TNNI3 HTRA2 PTPN11 PCNA CAMK2D ANP32B TYMS
